Gene lists read by software from the paper's tables and supplementary files (Rummagene). Names were converted to human gene symbols, whatever the organism studied; row order is not kept.

Genes (68): AKR7A2, ANKS1B, C3orf62, CABP1, CAMTA1, CCDC71, CD3G, CEP43, CIMIP7, COA8, CSMD1, CTTNBP2, CUL4A, DCDC2, DGCR8, DRD2, ERBB4, EXT1, FANCL, FRAT1, GGT7, H2BC15, H2BC5, HS6ST3, HSPA1L, HTT, IHO1, KLHDC8B, LAMB2, MAGI2, MAP9, MTCH2, NDUFS3, NR1D1, PGBD1, POM121L2, PRPF6, PSEN2, QRICH1, RANBP1, RERE, RETNLB, RPL5, SAMD10, SCN9A, SHISA9, SLC27A5, SLC39A13, SLCO3A1, SMYD3, SNX29, SPI1, TCERG1, TCF4, TMEM115, TMEM163, TRIM28, UBE4A, VRK2, ZBTB45, ZDHHC8, ZKSCAN3, ZKSCAN4, ZNF395, ZSCAN12, ZSCAN26, ZSCAN31, ZSCAN9
Column: CIN2022-6799285.nxml--Gene
Caption: Bonferroni corrected for the number of genes that appears in each GEO data set (**Table 2**)  Expression analysis of overlapping significant genes in GEO data sets for epilepsy and depressionGSE134697(temporal neocortex)P valueAKR7A2ANKS1BAPOPT1C3orf62C3orf84CABP1CAMTA1CCDC36CCDC71CD3GCSMD1CTTNBP2CUL4ADCDC2DGCR8DRD2ERBB4EXT1FANCLFGFR1OPFRAT1GGT7H2BC5H2BC15HS6ST3HSPA1LHTTKLHDC8BLAMB2LOC388849MAGI2MAP9MTCH2NDUFS3NR1D1PGBD1POM121L2PRPF6PSEN2QRICH1RANBP1RERERETNLBRPL5SAMD10SCN9ASHISA9SLC27A5SLC39A13SLCO3A1SMYD3SNX29SPI1TCERG1TCF4TMEM115TMEM163TRIM28UBE4AVRK2ZBTB45ZDHHC8ZKSCAN3ZKSCAN4ZNF395ZSCAN9ZSCAN12ZSCAN26ZSCAN31Significance threshold

Paper: PMC9019309
